Paper: PMC6045965
Source: Rummagene, which extracts columns of genes from supplementary tables. Genes are given as human symbols even where the study used another organism, and not in the table's order.

Column: v1.xml-Table_1-Mutated_gene
Genes (13): RAD51 ATR RDM1 BRCA2 FANCI ABRAXAS2 BRCA1 ATM BLM FANCL FANCC CHEK2 FANCG
